Paper: PMC4225657
Source: Rummagene, which extracts columns of genes from supplementary tables. Genes are given as human symbols even where the study used another organism, and not in the table's order.

Column: main.nxml--Status_of_the_Analyzed_Protein_Heterogeneous
Caption: impact was detected for ERBB1, ERBB2, ERBB3, PIK3CA, pAKT1, PGR, and TP53 tumor heterogeneity (**Table 3**)  Univariate Analysis of Protein Tumor Heterogeneity as Prognostic Factors in ECHRERBB1ERBB2ERBB3ERBB4PIK3CAMYCpAKT1TOP2AESR1PGRRUNX1RAD21CDKN2ATP53
Genes (14): CDKN2A, EGFR, ERBB2, ERBB3, ERBB4, ESR1, HR, MYC, PGR, PIK3CA, RAD21, RUNX1, TOP2A, TP53

Column: mmc12.xlsx-Arkusz1-Table_W4_Univariate_analysis_of_protein_staining_intensity_as_prognostic_factor_in_endometrial_cancer; mmc10.xlsx-Arkusz1-Table_W2_Details_of_immunohistochemical_evaluation; mmc9.xlsx-Arkusz1-Table_W1_Immunohistochemistry_staining_details
Caption: expression as well as high ERBB2, TOP2A, and TP53 expression correlated with shorter OS (**Table W4**)  Table W4Univariate Analysis of Protein Staining Intensity as Prognostic Factors in EC
Genes (13): CDKN2A, EGFR, ERBB2, ERBB3, ERBB4, ESR1, MYC, PGR, PIK3CA, RAD21, RUNX1, TOP2A, TP53
